Paper: PMC9111993
Gene lists read by software from the paper's tables and supplementary files (Rummagene). Names were converted to human gene symbols, whatever the organism studied; row order is not kept.

Column: main.nxml--Gene
Caption: s. The primers used in this study were designed according to the pig sequence (**Table 1**)  Primers used for gene expression analysis by real-time PCRβ-actinGAPDHACCPPARαPPARγSREBP1SREBP2LXRαLXRβMOGAT2DGAT1DGAT2CD36FABP1FABP2FABP3FABP4
Genes (11): DGAT1, SREBF1, MOGAT2, SREBF2, FABP1, DGAT2, FABP4, CD36, GAPDH, FABP3, FABP2
